Paper: PMC13781036
Gene lists read by software from the paper's tables and supplementary files (Rummagene). Names were converted to human gene symbols, whatever the organism studied; row order is not kept.

Column: mmc1.docx-7-Cluster; mmc1.docx-8-Cluster; mmc1.docx-9-Cluster; mmc1.docx-11-Cluster
Genes (11): C5, C6, SUPT20H, C3, C7, C4A, PLAC8, C9, C2, BBS9, C12orf57
